Paper: PMC9668336
Gene lists read by software from the paper's tables and supplementary files (Rummagene). Names were converted to human gene symbols, whatever the organism studied; row order is not kept.

Column: elife-81868-supp6.xlsx-2_Diff_genes_p_0_05_FC-ILMN_GENE
Caption: Data for Ribotag experiment showing all genes (1) and genes significantly enriched/depleted (p<0.05) sorted by fold change (FC, 2)
Genes (780): ABCD2 ABCD3 ABHD3 ABI3 ACBD5 ACKR5 ACOT11 ACSBG1 ACTA2 ACTR2 ACTR3 ADAMTS4 ADCYAP1 ADK ADORA1 AEBP1 AGPAT3 AGRN AHI1 AIF1 AKAP6 AKAP8L ALDH1A1 ALDH6A1 ALDOC ALG5 AMIGO2 ANAPC13 ANAPC4 ANO6 ANP32E ANXA2 ANXA3 ANXA5 AP3B2 AP3D1 APEH APH1B APLN APOE AQP4 ARHGAP26 ARL2BP ARL3 ARSG ASRGL1 ATG16L1 ATG2B ATP13A1 ATP1A1 ATP1A2 ATP1B2 ATP1B3 ATP5F1E ATP5MC2 ATP5MF ATP5MG ATP5MK ATP5PF ATXN2 AXL B2M B3GNT3 B4GALNT4 BAG3 BBS2 BBS4 BCL10 BCL9 BCLAF1 BET1 BEX1 BLOC1S1 BMP5 BMPR1A BNIP3L BOLA2 BRD9 BRWD1 BTBD1 BTG1 BUD31 BZW1 C1QA C1QB C1QC CACNA2D1 CADPS CALCA CAMK2B CAMSAP2 CAMTA2 CARHSP1 CASC3 CAT CBLN2 CCDC12 CCDC3 CCN2 CCND3 CD164 CD200 CD53 CD63 CD9 CDAN1 CDC42 CDC42EP4 CDH1 CDK11B CELF3 CELSR3 CERS2 CETN3 CHD6 CHD8 CHI3L1 CHMP1B CHST11 CIT CKB CLDN10 CLDN11 CLDN5 CLEC3B CLEC7A CLIC1 CLIC4 CLINT1 CLIP1 CLK3 CLSTN3 CMPK1 CMTM5 CMTM6 CNBP CNOT10 CNP CNTN1 COX17 COX4I1 COX5B COX6A1 COX6B1 COX7A1 COX7B COXFA4 CPT1A CRH CRHBP CRYAB CSRP1 CST3 CTNNA1 CTSD CTSH CTSS CTSZ CX3CR1 CXCL14 CYB5A DAP DAZAP2 DBI DBP DCAF8 DCN DDAH2 DDIT4 DDX25 DEGS1 DENND1B DGKA DGKK DHRS1 DHX30 DHX38 DIABLO DNAJB9 DNAJC3 DNMT1 DOK4 DPYSL5 DR1 DUSP26 DYNC1H1 DYNLT3 ECEL1 ECI1 EDC4 EDNRB EFEMP1 EFHD1 EIF3H EIF4G1 ELL3 ELOC ELOVL5 ELP1 ELP2 EMC3 EP400 EPHX2 EPHX4 EPS15L1 ERCC4 ERCC5 ERRFI1 ETFA ETFB EVI2A EXTL2 FA2H FABP7 FADS1 FADS2 FAM162A FAM171A2 FBF1 FBXO34 FBXO6 FCER1G FCGRT FCHSD1 FDX1 FGF9 FIS1 FKBP9 FLRT3 FOXN3 FRY FRZB FSTL1 FTSJ3 FXYD1 FXYD6 FYB1 FZD7 GAB1 GABARAP GAMT GAP43 GATM GCLM GFAP GJA1 GLTP GLUL GM2A GMFB GNA13 GNG11 GNG13 GNL2 GOLM1 GPD1 GPM6B GPR17 GPR37L1 GPRASP1 GPRC5B GPSM1 GRB10 GRIA2 GRK6 GRM3 GRN GSTK1 GSTM1 GYG1 H1-2 H2AC20 H2AZ1 H2BC11 H2BC12 H2BC14 H2BC15 H2BC9 H3-3A H3-3B H4C11 H4C12 H4C4 H4C9 HADHB HBEGF HCFC1 HDAC3 HDC HDGFL2 HERC2 HERPUD1 HEXA HEXB HEY1 HIBADH HIKESHI HMGB1 HMGN2 HMGN3 HMGN5 HNRNPF HOOK2 HOPX HSD11B1 HSD17B4 HSD17B7 HSD17B8 HSPA2 HSPE1 HTRA1 HUS1 ICA1 ICMT ID2 ID4 IDH1 IDI1 IDS IER3IP1 IFITM2 IFITM3 IFT172 IGF1 IGF2 IGFBP5 IGSF1 IL33 IL6ST IMMT INTS1 IP6K1 ISLR ITFG2 ITGAV ITGB1BP1 ITGB2 ITGB5 ITGB8 ITM2B JAM3 KCNA4 KCNE5 KCNJ16 KCTD12 KDM5C KIF21A KIF5A KLHL1 KLHL2 KLK6 KMT2B KRCC1 KRT222 L3MBTL2 LAMP1 LAMP2 LAMTOR2 LAPTM4A LAPTM5 LEPROT LGSN LHFPL2 LITAF LMAN2 LMNB2 LMO1 LMO2 LMO4 LMX1A LPL LRRC7 LRRN1 LSM2 LSM3 LSM5 LSM8 LUZP2 LXN LY6S LY86 MADD MAGED1 MAL MANF MAOB MAP1LC3B MAP3K4 MARCKS MBOAT2 MCEE MCF2L MCM3AP MDK MEF2D MEGF9 METRN METTL9 MFGE8 MFSD1 MFSD2A MGP MGRN1 MGST1 MIB2 MICAL3 MID1IP1 MLC1 MMD2 MMGT1 MOG MPRIP MRO MRPL18 MRPL33 MRPS18C MRPS21 MRPS33 MSH2 MSN MSRB1 MXI1 MYCBP2 MYH10 NACC2 NAE1 NAV1 NCAN NCOA5 NDN NDRG1 NDRG2 NDUFA1 NDUFA13 NDUFA2 NDUFA3 NDUFA5 NDUFA9 NDUFB2 NDUFB3 NDUFB4 NDUFB6 NDUFB9 NDUFC2 NDUFS6 NFIX NHERF1 NIPA1 NISCH NNAT NOL10 NPC2 NPRL2 NR1I4 NRAS NRN1 NRSN1 NTS NTSR2 NUDT4 NUP210 NXT2 OCRL OLFML1 OLFML3 OLIG1 OMP OPALIN P2RY1 P2RY12 PAF1 PAM PAQR8 PCNA PCP2 PDLIM4 PEA15 PEG3 PFDN2 PFDN5 PHPT1 PHYH PI4KA PICALM PIGX PIK3R1 PIP4K2A PLA2G7 PLAAT3 PLEK PLEKHA3 PLEKHA6 PLEKHB1 PLEKHF2 PLIN3 PLLP PLPP3 PLXNA2 PMP22 PNOC PNPLA6 PNRC2 POLR1D POLRMT POM121 PON2 PPFIA2 PPP1CB PPP1R1B PPP1R3C PPP1R9A PPT1 PRPF6 PRR18 PSAT1 PSENEN PSMD1 PTGDS PTN PTP4A2 PVALB QDPR QKI RAB10 RAB11FIP4 RAB1B RAB31 RAB33B RAB3GAP1 RAB3GAP2 RAB5C RAB9B RACK1 RAMP1 RAMP2 RANGAP1 RAP1B RAP2C RARRES2 RASGRF1 RASL11B RASSF3 RBBP9 RBM4B RBP1 RDH11 RER1 REXO2 RFK RGS10 RGS5 RGS7 RGS8 RHOB RHOU RIDA RLBP1 RNASET2 RNF141 RNF5 ROGDI RPA1 RPGRIP1L RPL12 RPL18 RPL22 RPL24 RPL27 RPL30 RPL34 RPL36AL RPL37 RPL39 RPL7A RPL9 RPLP1 RPS10 RPS11 RPS12 RPS13 RPS14 RPS16 RPS2 RPS21 RPS25 RPS27L RPS3A RPS4X RPS5 RPS6 RPS7 RPS9 S100A1 S100A13 S100A6 S100B S1PR1 SAA1 SAP30 SCD SCD5 SCG2 SCG3 SCN1B SCP2 SCRG1 SDAD1 SDC4 SDCBP SDHC SDHD SEC11C SEC22B SEC23IP SEC24B SEC61G SELENOP SELENOW SELPLG SEMA3C SEMA5B SERF2 SERINC3 SERPINB8 SERPINF1 SETX SF3B3 SFXN4 SFXN5 SGSM1 SH3BGRL SHARPIN SHISA4 SIN3A SIRT2 SKAP2 SKIC2 SLC12A5 SLC13A4 SLC16A14 SLC17A7 SLC1A2 SLC1A3 SLC22A6 SLC25A18 SLC25A5 SLC30A4 SLC35D3 SLC39A1 SLC39A12 SLC44A1 SLC6A1 SLC6A18 SLC6A7 SLC6A9 SLC7A11 SLCO1C1 SLCO2B1 SLTM SMARCA1 SMARCA2 SMARCA4 SMG6 SNAPIN SNRPD3 SNRPG SNX5 SOAT1 SOX9 SPARC SPARCL1 SPART SPRY2 SRI SRR SRRM2 SSPN SSR3 ST13 ST6GAL1 STAT5B STAU2 STK17B SUGP1 SUGP2 SULF1 SUPT4H1 SUPT6H SYNGR3 SYPL1 TAC1 TAF13 TBC1D8B TCEAL8 TENM1 TESC TEX261 THBD TIMM8B TIMP3 TLCD4 TLNRD1 TM9SF3 TMBIM1 TMEM100 TMEM125 TMEM132A TMEM176B TMEM38B TMEM47 TMEM50A TMEM51 TMEM65 TMSB4X TNFAIP8 TNFRSF1A TOMM7 TPBG TPD52 TPR TRAM1 TREM1 TREM2 TRIM59 TRIP12 TRO TRRAP TSC2 TSPAN2 TSPAN31 TSPAN5 TSPOAP1 TST TTYH1 TTYH2 TUBA8 TUBB2A TUBGCP3 TXNIP TYROBP UBE2A UBE2K UBR1 UBR5 UFC1 UQCR11 UQCRFS1 UQCRH USP20 USP29 USP47 USP7 VAMP3 VAMP8 VARS2 VAT1L VCAM1 VPS25 VPS26A VPS29 VTI1B VTN WDFY3 WDR6 WIPF1 YLPM1 YWHAQ ZBED3 ZBTB24 ZC3H13 ZFAND3 ZFC3H1 ZFP36 ZFP36L1 ZFP92 ZFYVE21 ZFYVE27 ZMYM3 ZNG1A ZNHIT6
